Source: Rummagene, which extracts columns of genes from supplementary tables. Genes are given as human symbols even where the study used another organism, and not in the table's order.

Genes (15): CCR4, CCR6, CCR7, CD14, CD19, CD4, CD69, CD8A, ENTPD1, FOXP3, IKZF2, ITGAE, NCAM1, PTPRC, TIGIT
Column: 41598_2025_12153_MOESM1_ESM.docx-0-Antigen

Genes (17): ATXN1, CD19, CD34, CD4, CD40LG, CD8A, CSF1R, FCER1A, FCGR1A, ITGA2, ITGAM, ITGAX, NCR1, PTPRC, SDC1, SPN, TRB
Column: 41598_2025_12153_MOESM1_ESM.docx-10-Inputted_Marker_Name

Genes (17): ADGRE1, ATXN1, CD19, CD34, CD3E, CD4, CD40LG, CSF1R, FCER1A, FCGR1A, ITGA2, ITGAM, ITGAX, NCR1, PTPRC, SDC1, SPN
Column: 41598_2025_12153_MOESM1_ESM.docx-10-Matched_Marker_Name

Genes (7): CD14, CD19, CD38, CD4, IL3RA, ITGAX, NCAM1
Column: 41598_2025_12153_MOESM1_ESM.docx-11-Inputted_Marker_Name; 41598_2025_12153_MOESM1_ESM.docx-11-Matched_Marker_Name

Genes (6): CCR7, CD14, CD19, CD4, CD8A, NCAM1
Column: 41598_2025_12153_MOESM1_ESM.docx-12-Inputted_Marker_Name

Genes (9): CCR2, CD4, CD44, CD8A, FOXP3, ITGA4, ITGAM, ITGAX, TRB
Column: 41598_2025_12153_MOESM1_ESM.docx-13-Inputted_Marker_Name

Genes (7): CCR2, CD4, CD44, FOXP3, ITGA4, ITGAM, ITGAX
Column: 41598_2025_12153_MOESM1_ESM.docx-13-Matched_Marker_Name

Genes (14): CCR6, CCR7, CD27, CD3E, CD4, CD40LG, CD79A, CD8A, CXCR3, CXCR5, IL7R, KLRB1, MME, NCAM1
Column: 41598_2025_12153_MOESM1_ESM.docx-14-Inputted_Marker_Name

Genes (13): CCR6, CCR7, CD27, CD3E, CD4, CD40LG, CD79A, CXCR3, CXCR5, IL7R, KLRB1, MME, NCAM1
Column: 41598_2025_12153_MOESM1_ESM.docx-14-Matched_Marker_Name

Genes (18): CD14, CD19, CD1C, CD24, CD27, CD34, CD38, CD4, CD40LG, CD8A, CLEC4C, IL3RA, ITGAM, ITGAX, NCAM1, PROM1, SDC1, THBD
Column: 41598_2025_12153_MOESM1_ESM.docx-15-Inputted_Marker_Name

Genes (17): CD14, CD19, CD1C, CD24, CD27, CD34, CD38, CD4, CD40LG, CLEC4C, IL3RA, ITGAM, ITGAX, NCAM1, PROM1, SDC1, THBD
Column: 41598_2025_12153_MOESM1_ESM.docx-15-Matched_Marker_Name

Paper: PMC12287297
